Paper: PMC11329772
Gene lists read by software from the paper's tables and supplementary files (Rummagene). Names were converted to human gene symbols, whatever the organism studied; row order is not kept.

Column: 41467_2024_51090_MOESM1_ESM.pdf-14-Gene
Genes (23): ABRAXAS1, ANP32A, ASF1A, BABAM1, BABAM2, BARD1, BRCA1, BRCC3, FANCM, FLT1, GSAP, PAXIP1, PER1, PHF20, POLR3G, PTK2, RNF168, SIK2, UIMC1, USP34, VHL, WDR13, ZNRF3

Column: 41467_2024_51090_MOESM7_ESM.xlsx-Sup_Fig_1d-Unnamed_0
Genes (640): ABL1, ABRAXAS1, ACTR5, ACTR8, ACVRL1, ALKBH1, ANAPC2, ANKRD17, APBB1, APEX1, APTX, ARID3A, ARID3C, ASF1A, ASH2L, ATF2, ATM, ATMIN, ATP23, ATRIP, ATRX, ATXN3, ATXN3L, BABAM1, BABAM2, BACH1, BAG6, BARD1, BAZ1A, BAZ1B, BAZ2A, BCL6, BCL6B, BLTP3A, BMPR2, BRCA1, BRCA2, BRCC3, BRD4, BRSK1, CAMTA2, CBX8, CCAR2, CCL2, CDAN1, CDC14B, CDC25A, CDC25C, CDC34, CDC42BPA, CDC42BPB, CDC42BPG, CDC45, CDC73, CDCA5, CDK1, CDK10, CDK11A, CDK11B, CDK12, CDK13, CDK14, CDK15, CDK16, CDK17, CDK18, CDK19, CDK2, CDK20, CDK9, CDKN2A, CECR2, CENPF, CHAF1A, CHD1L, CHD2, CHD5, CHEK1, CHEK2, CHRAC1, CIB1, CLOCK, CLP1, CNOT12, COP1, CRY1, CRY2, CSNK1D, CSNK1E, CTCF, CTCFL, CTDP1, CTNNB1, CUL4A, CUL4B, DBF4B, DCAF1, DDB1, DDB2, DDX1, DDX11, DEK, DFFA, DFFB, DGKZ, DMAP1, DNAJC2, DNMT1, DNMT3A, DNMT3B, DNTT, DNTTIP1, DPPA3, DSCC1, DTX3L, DUSP1, DUSP10, DUSP11, DUSP12, DUSP14, DUSP15, DUSP16, DUSP18, DUSP19, DUSP28, DUSP3, DUSP7, DYRK1A, DYRK2, E2F1, EGFR, EHMT1, EHMT2, EME1, EME2, EP300, EPC2, EPHA2, EPHB1, EPHB2, EPHB3, EPHB4, EPHB6, ERCC6, ERN1, ERN2, ESCO1, ESCO2, EXO1, EXOSC10, EXOSC3, EXOSC4, EXOSC5, EYA1, EYA2, EYA3, EYA4, EZH2, FAM111A, FAN1, FANCL, FANCM, FBH1, FBXO31, FBXO4, FBXO40, FBXO41, FBXO42, FBXO43, FBXO44, FBXO45, FBXO46, FBXO47, FBXO48, FBXO6, FBXW7, FGFR4, FOS, FOSL2, FOXO1, FOXO3, FOXO4, FOXP3, GATAD2A, GATAD2B, GLI1, GLI2, GMCL1, GMNC, GPER1, GRHL2, GSK3A, GSK3B, GTF2H1, H1-0, H1-7, H1-8, H2AC1, H2AC25, H2AX, H2BC1, H3-3A, H3-4, H3C1, H3C15, H4C1, HELLS, HIC1, HINFP, HIPK1, HIPK2, HIRIP3, HLTF, HMGA1, HMGA2, HMGB1, HMGB2, HMGN1, HTRA2, HUWE1, IGF1R, IKBKB, IKBKE, IKBKG, ING2, ING4, ING5, INO80, INO80B, INO80C, INO80E, INSM1, INSR, INSRR, JUN, JUNB, JUND, KAT5, KAT7, KCTD13, KDM1A, KDM1B, KDM2A, KIF22, KLF4, KLHDC3, KMT2A, KMT2E, LAMTOR3, LEF1, LIN9, LMTK2, LRWD1, LYN, MAEL, MAP2K6, MAP3K20, MAPK1, MAPK10, MAPK11, MAPK12, MAPK13, MAPK14, MAPK15, MAPK3, MAPKAPK2, MASTL, MBD1, MBD3, MBD3L1, MBD3L2, MBD3L3, MBD3L4, MBD3L5, MBD4, MCM5, MCM7, MCMBP, MCRS1, MDM2, MDM4, MEIOB, MEN1, MLH1, MLH3, MNAT1, MORF4L1, MORF4L2, MPHOSPH8, MSH6, MTA1, MTA2, MTOR, MUC1, MYC, MYCBP2, MYCN, N4BP2, NACC2, NAP1L1, NASP, NCOA6, NEK1, NEK10, NEK11, NEK4, NEK6, NFATC2, NFIA, NFRKB, NIPBL, NME1, NME1-NME2, NME2, NOL9, NONO, NPM1, NPM2, NSD2, NSD3, NSMCE1, NSMCE2, NUAK1, NUPR1, OBI1, ORC1, ORC2, OTUB1, PAK3, PAN2, PAN3, PARP10, PARPBP, PAXIP1, PCLAF, PCNA, PDGFRA, PDGFRB, PDS5A, PEDS1-UBE2V1, PHF1, PHF10, PHF11, PHF12, PHF13, PHF14, PHF19, PIAS4, PIK3CA, PIK3R1, PLK1, PLK3, PLK5, PML, PNKP, POLA1, POLE, POLE3, POLE4, POLG, POLQ, POLR2B, PPARG, PPARGC1A, PPIL2, PPP2CA, PPP4C, PPP5C, PRDM1, PRDM13, PRDM14, PRDM16, PRDM9, PRIMPOL, PRKAR1B, PRKCD, PRKCG, PRKD2, PRKDC, PRMT5, PRMT6, PRMT7, PSMD14, PSME4, PTK2, PTK2B, PTPN1, PTPN11, PTPN12, PTPN13, PTPN14, PTPN18, PTPRA, PTPRB, PTPRC, PTPRD, PTPRE, PTPRF, PTPRG, PTPRH, PTPRJ, PTPRK, PTPRM, PTPRN, PTPRN2, PTPRO, PTPRQ, PTPRR, PTPRS, PTPRT, PTPRU, PTPRZ1, RAD17, RAD18, RAD21, RAD21L1, RAD23A, RAD23B, RAD50, RAD51, RAD51AP1, RAG1, RAG2, RAN, RANBP2, RBBP4, RBBP5, RBBP7, RBM14, RBPJ, RBPJL, RBX1, RCHY1, REC8, RFWD3, RNASEL, RNF168, RNF169, RNF2, RNF20, RNF207, RNF208, RNF212, RNF213, RNF214, RNF215, RNF216, RNF217, RNF220, RNF222, RNF223, RNF224, RNF24, RNF25, RNF26, RNF8, RPA2, RPS3, RPS6KA6, RTEL1, RUVBL2, SENP2, SET, SETD1A, SETD1B, SETD2, SETD3, SETD6, SETD7, SETDB1, SETDB2, SETMAR, SFPQ, SFR1, SGK1, SHPRH, SIN3A, SIRT1, SIRT4, SIRT6, SKIL, SLC30A9, SLX4, SMARCA1, SMARCA5, SMARCAD1, SMARCB1, SMC3, SMG1, SMYD2, SNAI2, SND1, SNW1, SPI1, SRPK1, SSBP1, STAG2, STAT6, STK10, STK11, STK16, STK17A, STK17B, STK24, STK25, STUB1, SUMO1, SUPT16H, SUPT6H, SUPV3L1, SUV39H1, SWI5, SYCP1, SYCP3, TAF1, TAF10, TAF1L, TAF9, TAF9B, TAOK1, TAOK2, TAOK3, TCF3, TCF7, TCF7L1, TCF7L2, TDG, TDRD1, TDRD10, TDRD12, TDRD5, TDRD9, TDRKH, TERF1, TET1, TET2, TET3, TFAM, TFPT, TICRR, TIMELESS, TIPIN, TK1, TK2, TLK1, TLK2, TNFAIP1, TNFAIP3, TNP1, TOM1L1, TOP1, TOP1MT, TOP2B, TOPORS, TP53, TP53INP2, TP63, TP73, TPR, TRIM25, TRIM28, TRIM32, TRIP12, TRRAP, TSPYL2, TSSK6, TTC5, TTF1, UBA1, UBA7, UBB, UBC, UBE2A, UBE2B, UBE2D3, UBE2E2, UBE2L6, UBE2N, UBE2T, UBE2U, UBE2V1, UBE2W, UBR5, UCHL5, UFD1, UHRF1, UHRF2, UIMC1, UPF1, USP1, USP10, USP11, USP12, USP13, USP14, USP15, USP16, USP18, USP19, USP28, USP3, USP30, USP31, USP32, USP33, USP34, USP35, USP36, USP37, USP38, USP39, USP43, USP47, USP7, VCP, VCPIP1, WAC, WHR1, WRN, XIAP, YAP1, YY1, ZBTB32, ZBTB4, ZBTB40, ZBTB41, ZBTB43, ZBTB44, ZBTB45, ZBTB46, ZBTB47, ZBTB48, ZBTB49, ZC3H12A, ZFP57, ZFPL1, ZNF274, ZNF385A, ZRANB1, ZRANB3
